Source: Rummagene, which extracts columns of genes from supplementary tables. Genes are given as human symbols even where the study used another organism, and not in the table's order.

Genes (46): IL17A, CD19, LAG3, IFNG, MS4A1, CCR8, IKZF2, TNF, CD163, KIR3DL2, IL21, KIR2DL1, RORC, CD8B, KIR3DL1, HLA-DPB1, CD79A, IL23A, CXCR5, BCL6, STAT5A, CD8A, STAT5B, IL13, IRF5, CCR7, IL10, CXCL13, TBX21, CD86, CD3D, HLA-DQA1, STAT4, STAT1, STAT3, GZMB, BLK, HLA-DPA1, CTLA4, FOXP3, KIR2DL3, STAT6, CD2, CD4, CCL2, CD3E
Column: fgene-13-996345.nxml--Gene_markers
Caption: expression and the levels of gene markers of immune cells and T cell exhaustion (**Table 3**)  Correlation analysis between CD161 and gene markers of immune cells by TIMERp ValuesCD3DCD3ECD2CD4CD8ACD8BIFNGTBX21TNFSTAT4STAT1STAT6STAT5AIL13CXCR5CXCL13BCL6IL21IL17ARORCIL23ASTAT3FOXP3IKZF2IL10CCR8STAT5BHLA-DPA1HLA-DPB1HLA-DQA1BLKCD19MS4A1CD79ACD86CD115/CSF1RCCL2INOS/NOS2IRF5CD163CD66B/CEACAM8CD11B/ITGAMCCR7KIR2DL1KIR2DL3KIR3DL1KIR3DL2PD-1(PDCD1)CTLA-4LAG3TIM-3(HAVCR2)GZMB

Paper: PMC9561259
